Gene lists read by software from the paper's tables and supplementary files (Rummagene). Names were converted to human gene symbols, whatever the organism studied; row order is not kept.

Genes (10): DNMT3B, GCLC, GCLM, GNMT, GPX2, GSS, MAT1A, MGMT, MGST1, SHMT1
Column: v1.xml-Table_4-Unnamed_1

Paper: PMC4675451
